Paper: PMC8310191
Gene lists read by software from the paper's tables and supplementary files (Rummagene). Names were converted to human gene symbols, whatever the organism studied; row order is not kept.

Column: viruses-13-01236.nxml--Gene
Caption: and the responses of viral proteins and cytokines or cytokines receptor. These host proteins (**Table 3**)  Part of host proteins that are up- or down-regulated in ASFV infected cells. These host proteins may be related to virus replication and pathogenicityRSAD2DDX58ARG1F9XAF1KNG1SHPKAPOHCIAPIN1CLUTRAF3PD-L2C5AR1PROCCAMK2DTNFAIP6Down regulatedSFTPBCCL23BNIP3RSL1D1
Genes (20): XAF1, CLU, CCL23, TNFAIP6, KNG1, PDCD1LG2, C5AR1, BNIP3, PROC, CAMK2D, SFTPB, TRAF3, RSAD2, F9, APOH, SHPK, RIGI, CIAPIN1, RSL1D1, ARG1
